Paper: PMC8367903
Source: Rummagene, which extracts columns of genes from supplementary tables. Genes are given as human symbols even where the study used another organism, and not in the table's order.

Column: 280_2021_4318_MOESM2_ESM.docx-2-Gene
Caption: Supplementary file2 (DOCX 150 kb)
Genes (5): TYMS, GAPDH, TYMP, TK1, ACTB
